Paper: PMC3331995
Source: Rummagene, which extracts columns of genes from supplementary tables. Genes are given as human symbols even where the study used another organism, and not in the table's order.

Column: v1.xml-Table_2-Gene
Genes (6): MMP13, MMP2, TIMP2, MMP3, MMP14, MMP9
